Source: Rummagene, which extracts columns of genes from supplementary tables. Genes are given as human symbols even where the study used another organism, and not in the table's order.

Genes (7): GINS3 GINS4 MCM2 MCM3 MCM4 MCM6 MCM7
Column: pnas.1819107116.sd01.xlsx-Sheet_1-Unnamed_3

Paper: PMC6338834
